Paper: PMC11168607
Gene lists read by software from the paper's tables and supplementary files (Rummagene). Names were converted to human gene symbols, whatever the organism studied; row order is not kept.

Column: cpoj-6-1-42170.nxml--
Genes (19): RPS21, RPS5, FAU, RPS15, RPS26, RPS29, RPS24, RPS23, RPS25, RPS27, PSMD1, RPS20, RPS28, RPS13, HTR1E, RPS19, RPS17, RPS16, RPS18
